Paper: PMC5603019
Gene lists read by software from the paper's tables and supplementary files (Rummagene). Names were converted to human gene symbols, whatever the organism studied; row order is not kept.

Column: 13148_2017_404_MOESM1_ESM.xlsx-Sheet1-Target
Genes (11): AKT3, IFNAR1, PIK3R1, PIAS3, SOCS3, SOS2, SOCS1, STAT1, IL2, CNTFR, SOCS6
